Paper: PMC12617769
Source: Rummagene, which extracts columns of genes from supplementary tables. Genes are given as human symbols even where the study used another organism, and not in the table's order.

Column: mmc5.xlsx-Sheet1-name; mmc5.xlsx-Sheet1-Gene_names
Genes (2390): RAC2, VPS29, RACK1, PICK1, ANKS1A, FUBP1, SMAP2, ALDH1B1, RPL4, NDUFS3, ATG3, SF3A3, CTNNB1, PYROXD2, GJC2, BTF3, MYG1, MGST3, UCHL5, PPTC7, ARCN1, ACTG1, MON2, PARK7, CLSTN3, SNX17, TRIM2, RIDA, VPS33A, TARS1, GMPPB, GOLGA7, MYH10, AK1, PSAT1, GPX1, NEDD4, DYNC1LI1, USP31, ACLY, FGG, GAK, NDRG4, SPTBN4, PPFIA3, CHP1, CORO1B, EIF4G3, CHMP7, GSTA3, FBN1, AP2B1, RPS6KA3, SNRPD3, GPI, DRG1, CYRIA, VPS36, CAMK1D, PCLO, HMOX2, NBAS, MIF, ARHGAP23, COTL1, KPLCE, YWHAB, OSBP, SEMA7A, DCLK1, TKFC, CNN3, GLRX3, CDC42SE2, ARHGEF10, NPM1, LCMT1, CAPN2, RPS19, RGS7, TAGLN3, PEA15, CUL4B, SEC23IP, SLC2A1, SERPINF1, CHMP3, KLC2, CACNA2D2, RPL7A, HAPLN1, TOMM40, MBNL1, TGFBI, EIF3B, SNX5, GNL1, EGFR, STRN3, ANLN, DAD1, CELF2, SH3KBP1, RNPS1, RPS3, PPP2R5D, RAP1A, PIP4P1, RHEB, UBE2K, LSM3, RPL31, MTHFD1, HBA1, DMD, ERP29, CAT, MTA2, ADD3, APPL2, CUL2, LCP1, MAP6, CALB1, ALDH4A1, RPL10A, STIM1, LRRC57, NUCLEOLIN, PAFAH1B3, CTSD, EHD3, ARHGAP1, LRSAM1, CCAR2, FXR2, GLTP, KIAA0513, RALB, DNAJA1, MAP4K4, STAG2, NDUFA8, YARS1, FLOT1, PGAP1, MMGT1, PPME1, CAPRIN1, FARP1, DYNLL2, ZYX, RTCB, ERBIN, PDXK, UFD1, RPL13, COL6A3, TOM1, LAP3, UBXN4, LRRC47, ANK1, GFPT1, VPS45, AGPAT3, ANXA3, ATP5F1B, ASAP1, EMC3, TOLLIP, CYB5A, ACTN1, GET3, DDX39B, ADAM10, WASF3, ELAVL3, UQCRC1, VAMP8, ATP2B2, STOML2, DCUN1D1, PPP2R5A, GLYR1, LRRC59, PTPRA, TMOD2, VDAC3, ECPAS, SQOR, MBP, KHSRP, ALCAM, HSPA9, ACY1, INA, FHL1, CMAS, HOOK3, TMEM160, STXBP3, FAF1, COL12A1, GDAP1L1, PACSIN2, HSPBP1, RAB2B, STRAP, NF1, RLBP1, ITGAV, PGRMC1, PRPS2, UQCRB, SURF4, DDI2, AMPD2, RAB6A, PGM2L1, GDAP1, WDR37, PIP4K2A, SYNM, SYNGR3, NCDN, LMNA, GPM6B, PSMD7, LASP1, SNAP25, CAPZA1, PFDN2, IMPDH2, SEPTIN8, COMT, SH3GL2, DGKZ, TMED9, SCFD1, RPS18, LGI1, CASK, H3-7, CDV3, GK2, CLIC1, TBC1D24, WDR82, STXBP6, UBE2Q1, EML2, RPL22L1, EVL, AP3D1, RAP1GAP, SLC4A10, KIF5A, IQSEC3, MVK, TRAP1, CRMP1, AGL, RPL18, UBE2O, NUDC, UBA2, CADM3, NOL4, DPYSL2, HSPE1, SUCLG2, FUBP3, BROX, PSMD8, HNRNPD, NDUFAF4, CSRP1, PSMA4, VARS1, LMAN1, LAMP5, SF3B1, FYN, CUL1, PLLP, FAM177A1, TRAPPC9, AVIL, IMPACT, CHORDC1, PRDX4, G6PD, COPS2, ZDHHC17, RPL22, METAP1, ATP1A1, HIP1, VPS35, STAT3, HSPD1, CHID1, NEFM, PSMA3, MATN4, PCNA, VPS26A, DOCK2, NSDHL, CNDP2, UBE2V2, ACSL3, HMBS, STAT1, VWA5A, DNAJC19, EIF3G, RAB4A, MRPS34, TBCD, MANF, SLC25A6, KIFAP3, PPP1R12A, DAB2, MESD, DYNC1I1, TPP2, MFN2, KHDRBS1, PSMD11, HDGFL3, GBE1, ITPR2, IDH2, AIP, COPS8, PREP, YWHAE, SRM, NDUFS2, EXOC8, FGF12, NT5DC3, DPP6, CPOX, TOMM34, SLC25A10, GNG3, ATP1A2, BGN, HECTD3, GDA, DTD1, GPD2, EEF1A2, LAMA5, SLC25A24, RAB9B, CFAP36, RAB7A, RHOB, ELMO2, G3BP1, TUBB4A, PTPRE, BCS1L, ARL8A, SPECC1, MOGS, HPX, RCC1, BCLAF1, HINT1, SEPTIN6, GPR37L1, H1-5, EIF3D, ASNS, TNPO3, SGTA, OPCML, LETM1, ARFGEF3, STX4, GNB5, RHOC, LMAN2, SRSF3, MDH2, MYLK, GLS, PIN4, TUFM, PPP1R9A, FAR1, UBE2H, PPP1CC, ASL, SNTB2, SSB, FAM131B, KPNA4, PHB1, TRIO, ATL3, DNAJC7, TGM3, BTF3L4, PRRC1, ABI1, ABAT, NPTN, CNOT1, TRNT1, GRHPR, DNAJB2, BAG6, PSMB7, LACTB, IST1, SRPRA, TRIM9, HAPLN4, ATP6V0D2, USP54, AKR1B1, CAPN5, TNXB, ITIH3, PSMC4, SIGMAR1, MDH1, ARIH1, RPL36, RTN3, ITPA, RRAGA, MPZ, FAF2, PFDN5, MYO18A, ERMP1, TMEM65, MTCH2, CNTN1, HCN2, FLNA, CCT2, HYOU1, IDH3A, PPM1H, IGSF8, FRY, SBF1, AMPD3, ABLIM1, SACS, ATAT1, CBX5, JUP, AHCYL1, SDHD, CKAP4, FMR1, XPOT, ME3, TBC1D17, CLINT1, GSN, WIPI2, GSR, RAB3C, FUS, BAIAP2, VPS35L, ACAA2, INPP1, CAMK2A, TXN, VPS33B, ABR, DIRAS1, CYRIB, GNPDA1, ASS1, TOMM20, HNRNPLL, VPS41, XPO1, TTN, PURA, TMEM43, SEPTIN9, MVB12B, EIF3M, UBE2Z, HSPA12B, CMBL, ARL3, ELAVL2, UBE3C, AP2S1, RASGRF1, RNF14, DDX6, RSU1, SAR1B, HUWE1, ATP6V1A, HRAS, AP3M2, PCBP1, FECH, NONO, DNAJC8, UBXN1, ARL2, CENPV, DCTN5, SOD2, MECP2, ETFDH, COL5A1, COL4A2, ALPL, MLST8, SEC23B, G3BP2, EPS15L1, RAN, DLG3, GDI1, MYH11, AP2A2, CLPB, UBR4, ARG1, NOP58, SLC17A6, PTPRC, NISCH, ASAP2, NEDD4L, AP2M1, EPM2AIP1, ATP5F1C, AHSA1, ABCE1, LIMCH1, PITPNA, ARHGAP25, CSE1L, SRI, RPL6, COPA, ADSL, OSBPL2, GET4, AAMDC, FRYL, RAB11FIP5, LMOD1, AGAP1, GNAQ, CNTFR, RPL21, LAMTOR1, SDCBP, ATRN, HNRNPUL1, LIN7C, HCLS1, SIRT2, WDR13, PRKACB, RPS11, CTNNA1, DAG1, ACTC1, TUBB3, ESYT2, RAP1GAP2, TXNDC5, RAB14, SCAMP1, EIF3A, NID2, FNBP1, ADH5, LGALS1, TUBB2A, PRPSAP1, TFG, NDUFV1, HTRA1, ATP5MK, NDUFAB1, PRKCA, EMC4, KPRP, ISOC1, DPM1, S100A11, VPS50, MYO5A, TM9SF2, UBR1, PLCB3, TRAPPC2L, MEMO1, IMMT, MTDH, PTGES3, ECHDC1, FNTB, PPM1A, ATP2A2, SPTBN1, BCAS3, SPCS2, PSMC3, VPS13C, HNRNPAB, GSTA5, VCAN, TKT, NCKAP1L, SRSF1, SELENBP1, TIMM13, PNPLA6, BPGM, FMOD, DPP3, APPL1, PARP1, CC2D1B, PACSIN3, PDAP1, HADHB, PLP1, ELOB, SYT2, LCLAT1, FAM120C, HPCA, DIP2B, API5, PDE1C, GGT7, PSMD12, DOCK1, PSPC1, DDOST, MVD, ACAP2, CALR, TRAPPC3, CBL, EIF3K, RARS1, TRAPPC11, EPB41, MAP1A, TM9SF4, TMCO1, CRIP1, IQGAP1, DNAJA4, GNAO1, FN3K, PLXDC2, TRIM3, GAD2, AGFG1, UFL1, SEC24A, RPS27, XIRP2, TAGLN, FBXO2, MYEF2, MAP2K2, RPS6KA2, ACAD8, TMX2, SCRN1, NAMPT, STX6, CKB, ABCB9, STIM2, NCLN, ECH1, DNAJA3, SLC9A1, HPCAL1, NBEA, MOBP, UPF1, AHCYL2, ANXA1, DNAJC6, SLC6A11, RGS6, RAB31, VIM, DNAJB1, SCAI, DES, DLG4, PTN, SQLE, OXR1, CAMKV, PRKRA, ACTR2, H3C15, COPG1, SNCG, CDK5RAP3, EIF4G2, TUBA4A, CTNND1, ATP8A1, LRRC8A, SFXN3, HEPACAM, ENAH, CIT, COL18A1, SPTAN1, SART1, DYNC1H1, CCT7, PSD2, HNRNPF, IPO7, PSMD9, CARHSP1, PELO, PRKCI, SLC3A2, HSPH1, HNRNPR, NCKAP1, ADPRS, EHD1, CLASP2, LDHA, OSBPL8, NAP1L1, EIF2S1, VAPA, FBL, PMM1, LRP1, CAPG, SORBS1, ATAD3B, MCM4, PIK3R4, PRKAR2A, ELP3, ATL2, CPD, DDHD2, PSMD14, ARPC1B, ASPA, ABCD3, TMEM11, DNM1, CPNE3, RCC2, SNRPA, GABARAPL2, CNTN2, USP5, MAPK9, DYNLT1, USP30, C1QBP, PRDX6, ADPRH, CDC37, AKR1B15, GRPEL1, PEF1, CNPY2, NAPB, RASA3, REEP3, GLOD4, NUDT12, YKT6, OAT, TTBK1, PPM1B, GNG2, COPB2, GPC1, MSN, UQCRQ, INPP4A, STX1A, TMED4, CS, TUBAL3, PRXL2A, PAK2, SF3B3, ABLIM2, S100B, NEDD8, WDR7, TJP2, ARF6, PTGR2, ACAN, NAPA, PSMB4, CYGB, PPP2R5E, RPN2, P4HB, SNRPD1, ABCA2, PHPT1, WDR26, BCKDK, GMPR2, RHOT1, NIPSNAP2, HACD3, RPL8, UCHL3, MAP2K1, TIMM9, BPNT1, PRPSAP2, AP3B1, UBA3, RPN1, HSPA5, MCTS1, GANAB, CPSF6, COMTD1, PDXP, RPS9, ARHGDIB, SYNCRIP, ATP2B4, ANKRD29, PRPF6, PRKAR2B, SPTBN2, SEC24C, PGLS, ADPGK, PPP6C, RPS5, DHX15, ATP2B3, SMU1, ABCF2, SGSM1, ZMPSTE24, ZYG11B, RPS6, HMGCS1, RAP2A, STX1B, DYNLL1, VAMP1, RPL17, PRPF19, DBN1, ABHD5, UTRN, OTUB1, GOT1, FN1, CSNK2B, ACBD3, SEPHS1, SEPTIN3, ATG7, GSTM4, MYO1B, TPD52L2, CRAT, PSD3, USP10, DLG1, DOCK5, YWHAG, PSMA6, RABGGTA, GLO1, HSPA8, HDHD2, LPAR1, PSMD6, TOP2B, HNRNPM, SIRT3, RRAS2, NRDC, GJA1, EXOC4, RAB22A, GALM, RPS23, PLSCR3, PSMA5, MLF2, INPP5A, PICALM, EIF5B, ACOT7, NHERF2, RALA, SH3GL1, KCTD4, NRP2, NOLC1, SLC25A11, SUPT16H, ZC3H15, CORO2B, COX5A, ITIH4, FH, PSMD13, FKBP8, MCM2, UQCRC2, MRI1, DPYSL5, TPD52, FABP4, LPP, GBF1, EIF5A2, MAGI1, MAG, MTSS2, GPHN, CRK, SLC5A3, TCP11L1, UBA6, GSTM2, RPS8, PCCB, ABHD12, RAB18, CCT6A, SYN2, RPL18A, PCMT1, REEP2, NNT, AGPS, PABPC4, PITPNC1, EXOC7, PLPP3, STOM, PSMD5, CAPN1, MTPN, PPM1E, M6PR, SERBP1, GALE, SRR, ARRB1, CACNA2D1, ALDH5A1, GAPDH, NDUFA3, OGT, PARVA, TUBB2B, ADAM22, PTBP2, RNPEP, DSG1, CCAR1, YWHAQ, ANXA7, NAP1L4, EIF3F, S100A9, DOCK8, NACAD, CAMK2B, TDRKH, LPGAT1, TPPP3, ETFB, VPS53, BLMH, IDH3B, KIAA1217, GNAZ, KARS1, PHACTR1, CKAP5, RPL32, ACADL, IPO9, CHMP5, POLDIP3, ACOT9, SFPQ, ITGB2, PFKM, RPL23A, S100A13, PSMC2, APMAP, TJP1, TTL, GNAI2, SNRNP40, ARPC5L, RAD23B, ACOX1, USP8, LSAMP, STUB1, STRIP1, NUMA1, ISYNA1, CA2, DYNC1LI2, CYC1, STMN2, RDX, MYH4, TNS1, GFAP, RPS7, LRRC4B, WDR48, SERPINB12, CPNE1, ELMO1, ANXA5, SNTA1, ANK3, RALGAPB, HECTD4, NT5E, DPY19L1, IVD, TINAGL1, PLAA, CAND2, CYB5R3, PITPNB, DEK, MYO1E, HAPLN2, MTMR1, MVP, RAB2A, IMPA1, NINJ2, ZBTB20, SNX1, LONP1, MAP7D1, LGI3, TUBB6, PFKP, ARHGAP5, TIMM44, ACIN1, MYL9, TARDBP, ANKFY1, SEC22B, PPP6R3, CAMKK1, MACROH2A2, VPS51, PEBP1, EDIL3, NLRX1, CAPZA2, PRELP, GNB2, OPA1, SULT4A1, GATM, RAB33B, SKP1, RABGAP1, PEX5L, WNK2, ANKMY2, CMPK1, SEC24B, CAD, SARNP, GAPVD1, PALS1, STIP1, DIP2A, RTCA, NMT1, SNRNP200, PSMB6, MFF, FBXO21, TUBA1C, GAPDHS, TMX3, TOMM70, WASHC5, FXR1, EEFSEC, TMSB4X, AKT1, RPS17, SNRPF, ACAA1, PLS1, CA3, TOM1L2, EEA1, ATXN10, VPS52, GUCY1B1, ARHGEF7, FIBP, QDPR, ARFGAP2, RPLP2, GMPR, VPS26B, SUPT5H, TUBB, ENO1, TXNL1, SPARC, CDC42BPA, CANX, COPS6, PGM1, TMED5, GPR37, MPC1, GALNT2, DDAH2, DDHD1, NIBAN2, MRC2, BCAN, MOB4, MAP2K4, AP1S2, SACM1L, TPR, DAZAP1, MPI, RTN4IP1, STXBP5L, NDUFA12, HDGF, PCCA, MAP1LC3A, PSMD1, HDLBP, SEC23A, MAPK8IP3, NIPSNAP3A, SEC63, PSME3, ABHD17B, AFDN, KTN1, MCU, SNRNP70, MYH9, RPS20, MOG, CAB39, TBCEL, NDUFA9, ENPP1, SPTB, SERPINC1, RRAS, RBM25, SEC61B, RBBP4, EEF1D, VCPIP1, SETD3, ALDH9A1, SEC13, CACNB4, METAP2, CPE, MAPT, GNA12, H3-3A, DRP2, ERLIN2, PYGM, IDE, DBT, TSG101, NSFL1C, UAP1, PSMD3, TNPO1, VAC14, AHCY, PTPRS, ANXA6, RPS15, PIR, RANBP1, AKR1B10, DDX5, SLC25A12, SNU13, SAMM50, ATP6V0D1, FSD1, RAB3GAP1, DNAJC5, FARSA, STX12, SNX3, RPL23, GPRC5B, KCMF1, AIMP1, SLC6A1, SYN1, DCLK2, DHCR24, VTA1, OLA1, ADSS2, MCCC2, LAMA2, GAD1, CDH13, EMC7, ACO2, RPS2, SSRP1, HNRNPK, RAC1, SLC25A13, HNRNPH2, USO1, RPS21, MBLAC2, GAMT, GIT1, WASHC4, QKI, PSMC6, NAE1, MTHFD1L, TNC, ATAD3A, HNRNPA0, SYN3, SEL1L, MARCKS, PRKAB2, GMPPA, RELCH, PCYT2, PLCG1, RPS24, RPL24, PPP2CA, LAMA1, NTM, GCN1, COPS4, ALDOC, MTAP, CACYBP, DNAJA2, INF2, OGDH, LIMK1, RAB3A, EPB41L2, IARS1, AP1G1, CTNNA2, HEXA, MPC2, FAM91A1, HIBADH, MAP7D2, CAP1, GSK3A, AK5, DCTN4, PRKCE, ILK, DYNC1I2, CTPS1, HSD17B4, DSC1, NID1, DENR, ELP1, HERC4, WDFY1, SFXN1, ACAT1, STK24, SH3BGRL3, AUH, SCP2, TM9SF3, SPAST, ROGDI, SUCLA2, SMAP1, PDLIM5, PPP3CB, RAC3, ITM2C, NAPG, CUL5, UBE4B, SEPTIN5, HGS, MLEC, APLP2, EIF4A3, PPP1R7, ARFGEF2, AP2A1, TTC1, COL6A2, RABL6, RFK, AZGP1, DOCK4, DLST, TMT1A, RPS3A, PNKD, CMIP, DLG2, COPS3, DCTN3, ADD1, PFN2, DDB1, BCL2L13, BRSK1, PAIP1, KCNAB1, SECISBP2L, ANP32E, ERP44, PSMA1, NCKIPSD, PRKCB, FAH, PDK2, CSNK2A2, HAGH, CNTNAP1, ABHD16A, VPS25, RAB5B, COL4A1, ADD2, NDUFS7, TNR, GSTM5, ANKRD13A, CDC42BPB, EXOC3, DIS3L2, MYO6, FNTA, THOP1, ENPP2, DIAPH1, ACADS, VPS28, AGPAT4, RPLP1, GSK3B, GSPT1, NPEPL1, STXBP1, KIF13B, MATR3, ATP1B1, CDIPT, ARHGEF2, FLOT2, NUDT9, ITGB1, HIBCH, RAB3GAP2, ARHGDIA, PDCD6, PIK3C3, ABCF1, EIF3H, PDHB, MRAS, PAPSS1, ATG4B, MYL11, RAB6B, EEF2, ACOX3, STT3A, BZW2, VAPB, BAG5, VAT1, SCYL2, TMPRSS5, PPP1CA, NLGN2, CRYL1, RPSA, ARPP19, IARS2, PTPRD, ACO1, D2HGDH, RPL7, PDIA4, PTPN9, YWHAZ, CYP51A1, SLC27A1, CORO1A, CNTNAP2, HNRNPA3, SLC1A2, AARS1, PPP5C, SLC25A3, NCAM2, EPRS1, MARK1, TRAF3, PXN, BTBD17, PABPN1, CLPP, L1CAM, CTNNA3, PTPN11, ARL8B, AP1B1, MAP6D1, STRN, PLPBP, SYT11, RPL5, CAMK2D, CCT3, GAS7, AIFM1, PGD, SMAD2, STMN1, NLN, ARPC5, HADH, SCCPDH, ACTN4, UGDH, RAB1A, NUDT21, PGM3, SAR1A, UBLCP1, SRRT, SIRT5, CRELD1, SRPK2, GNA13, BCKDHB, RYR2, FKBP1A, AKR1A1, HSPA12A, SLC30A9, CLASP1, ENO2, PITHD1, DNM2, FLII, FTH1, GPSM1, RAB4B, GRIA2, SMS, DHX9, CHMP6, GPD1L, GLRA1, RPS14, CSPG4, LAMB1, HSP90B1, XPNPEP1, DNM1L, ABCB7, VPS16, EDF1, VAT1L, TAGLN2, EIF4A1, PRXL2B, ACTR1A, CAMSAP2, TMED7, PPP2R2A, HBS1L, DCTN2, RBBP9, TIMM50, DARS1, ACSS2, POFUT1, GLUL, MACROH2A1, IPO5, MYOF, GTF2I, SLC32A1, SRPRB, SMARCA4, SSBP1, RPS15A, ILF2, ARF5, NDRG2, APP, TPM3, PRKACA, MYL6, EFTUD2, ANXA4, NCAM1, VAMP2, OSTF1, STXBP5, MAPK1, S100A1, MGRN1, PPP1CB, PRDX2, TTYH1, GAA, CAPZB, CPNE2, GYG1, ELAVL1, UGT8, TRIM32, HNRNPL, PA2G4, BPTF, PPFIBP1, DMXL2, HADHA, GCAT, WDR47, HSPG2, CSDE1, DDC, HSPA4, SHMT2, RAB35, PRKAG1, CYB5R1, CLTB, CALU, MTMR2, RASA1, GPCPD1, TMED2, TES, APBB1, PPP3CA, GFPT2, TSC2, PC, SF3B2, NCAN, ALDH7A1, APEX1, PRDX5, TECR, NEFH, DIP2C, NME1, CCT6B, RPS28, BSN, ARPC4, ADH7, SLC4A4, F13A1, PAICS, CRLF3, BCAS1, FAU, H4C1, CADM4, RO60, POLR2B, KAZN, WASL, CTBP1, MYH1, FBLL1, COPG2, ATP5PB, ARL6IP5, AIMP2, SERPINH1, CNBP, DNM3, PABPC1L2A, PPP2CB, EIF1B, TRAPPC5, DLD, CKMT1A, FASN, CALB2, WDR1, DDX39A, TGM2, RPL30, ENO3, GOT2, NAGK, PPA1, PTPRN, ABCF3, PGM5, DDX19A, RPL14, EXOC6B, GLG1, SYNJ1, PTBP1, DLAT, NEBL, CAMK1, ACAT2, COQ6, FARSB, AFG3L2, DCD, XDH, MYO1F, PAM, COPZ1, ATP5F1A, PDK3, VAMP3, PITRM1, KATNAL1, BLVRA, ERAP1, PDS5B, EPN2, POFUT2, H1-2, HNRNPUL2, PFAS, SLC25A22, FMNL1, NMT2, SYT3, GNB4, RAB8A, CLVS1, COPS5, GNG12, NOVA1, DDX21, AGRN, IQSEC1, POR, ACADVL, LRPPRC, EEF1G, EIF2B2, TTLL12, CDK18, MAP2, COPS7A, SYT7, EPN1, HCFC1, DOCK10, EIF2B3, CLPTM1, ERMN, ACTL6A, SLC25A20, MACROD1, CTBP2, DIRAS2, RUVBL1, GNAI3, HNRNPH3, PTP4A1, EXOC5, ABCA1, SND1, PAFAH1B2, NAA50, OSBPL1A, SEPTIN11, FKBP4, BIN1, RBP1, LANCL2, CPLX1, ARPC2, NUDCD3, SMC1A, DNAJB11, PMPCB, RAB23, UMPS, USP15, H1-0, FGF1, SSR1, AHNAK, PCBP3, MYH2, PDIA6, MARCHF5, PLXNB2, SAE1, ANK2, CLSTN1, CUL3, C3, MAT2B, ALDH6A1, UBFD1, ZFYVE26, ALDOA, STK38L, CPLX2, SFXN5, NADK2, EZR, SNX2, PSMC1, PAFAH1B1, MAP4, NEFL, EPB41L1, SARM1, SORT1, ESYT1, YBX1, HSD17B10, FLNB, TMCC2, RPL27A, ACSL1, CASP14, ME2, COX6B1, TRIM36, IDH3G, KPNB1, MTFR1L, OGDHL, N4BP3, CDK5, GOLT1B, NFASC, KPNA3, SYP, RPL27, AP3M1, SYT12, CCT4, DNPEP, SH3GLB1, NIPSNAP1, ERGIC1, SNX30, CARS1, ACACA, PSMD2, LMAN2L, DSTN, GCA, NDUFS8, KDM5A, CCDC6, MADD, MPP2, NDUFA13, GLRX, RHOA, VPS4B, PLEKHB1, PPIB, COQ9, DSP, CRKL, TSN, FAM114A2, LMCD1, RPS6KA5, ACSL6, CES1, PPIH, CYFIP2, PTBP3, NEK7, CD44, STARD10, STK39, USP14, NCALD, DOCK7, DDX17, CDS2, PYGB, CHCHD3, PRAF2, PANK4, ATP6V1G2, SH3BGRL2, SKIC2, ROCK2, SEC11A, KIF5C, DNAJB4, EIF5, VMA21, RPS13, CLUH, FSCN1, CHKB, TRIM28, PKP4, ACTB, RAB21, MTMR9, ACTR1B, EIF3J, PMM2, AP3B2, STAU1, AMPH, ARFGEF1, NRCAM, PLCXD3, CYFIP1, PRMT5, SPOCK1, STT3B, STK26, SERPIND1, GABARAP, SUB1, ITM2B, AGPAT1, PADI2, DEGS1, GMPS, RBM8A, SESTD1, S100A16, NAXD, PACS1, PACS2, SNF8, GGA1, THBS1, HNRNPA2B1, PRKCSH, ARPC3, TPPP, SUGT1, ABI2, DOCK9, CRYAB, HPRT1, ALDH1A1, RANGAP1, SPTA1, CLDN11, RPL11, SEPTIN2, RAP2C, HDAC11, RAP1GDS1, RAB5C, APLP1, NRBP1, VDAC1, NPLOC4, FKBP3, UCHL1, PDE1B, LAMA4, RUFY3, WASF1, MPO, ARHGEF1, VDAC2, PUF60, DDAH1, CRBN, S100A6, TMED10, MYO1D, ZNF207, ATP6V1D, SLC25A1, DAP3, UBE2M, KCNJ10, INPP5D, DPP4, RAP2B, PHGDH, SEC61A1, REEP1, USP7, NUP93, ERLEC1, HYI, MTOR, MARCHF7, PPP2R5B, CTTN, NSF, EIF4H, NRBP2, BRSK2, ALDH18A1, CHTOP, DPYSL4, LANCL1, NFS1, SUCLG1, ENPP6, MAPRE3, HDAC1, ETFA, SRCIN1, SCAMP3, RPL35, PHYHIP, SETD7, GJB1, VCL, PHYHIPL, CLYBL, COL6A1, CCT5, DCAKD, LSS, FERMT3, ATAD1, MAOB, ALDH2, CTPS2, UBE2I, SPOCK2, EPB41L3, TLN2, RTN4, SLC27A4, SNAPIN, AGAP3, PMPCA, NDUFS1, PTPN6, OGN, SLC44A1, TMEM33, EMC2, ITPR3, SPAG9, SNX27, ARF4, VCP, PDCD4, CBR1, GLIPR2, C11orf68, CPT1A, EXOC2, UBA1, PTPN23, CPEB2, WDFY3, KIF5B, PSIP1, ARHGAP35, SNX12, PSME4, MTX3, RDH14, RBM14, PRPH, PPP1R16B, AK3, SNAP91, CNP, OCIAD1, GNPDA2, FAHD1, PPID, U2AF2, TRA2B, TFRC, U2SURP, ACP1, SNX4, SF1, TBC1D15, MAP1B, SLC8A1, TPH2, TCP1, PDCD10, SCFD2, CBX3, VWA8, GART, ACTR10, SLC4A1, PTH2R, SH3GLB2, PRKAR1A, SMC3, GAN, LUC7L3, BCAP31, PSMB8, CCDC47, DNAJC11, SLC8A2, RBBP7, ATP6V1H, CNRIP1, PRDX3, TIPRL, PIP4P2, UFM1, EXOC1, VPS11, LYPLA2, EWSR1, TPM4, CCT8, ABHD4, CDC5L, SGIP1, GRB2, WARS1, CRIP2, CAND1, PURB, HP1BP3, CLTC, SNRPE, PSMB2, TLN1, NEGR1, RPS29, DCTN6, THRAP3, GPX3, OPLAH, DDX1, RPS12, YWHAH, TUBGCP2, RHOG, OXSR1, FLNC, CLCN6, PDCD6IP, NAPEPLD, DCTN1, GPM6A, CISD1, EIF6, ARAF, CAMK2G, ATP2B1, LAMTOR3, NIT2, PRUNE1, ATP5PO, RPL10, ATP5ME, PAK1, TPI1, TAX1BP3, CERS2, TST, ATP2A1, PRTFDC1, SLC25A4, PLS3, CADM2, PPM1F, PSMA2, PIP4K2B, GSS, MAPRE1, CPNE4, TBCB, TWF2, PRKAR1B, ARPC1A, ELOC, CFB, EEF1B2, ACSBG1, ETF1, PTDSS1, PDP1, EIF2S2, OMG, EIF3E, TNNI2, GDI2, MTCH1, LGMN, COPB1, CARM1, PRX, PNP, SEC31A, SNCB, DMTN, PPP1R21, TNPO2, BUB3, ITGB4, RTRAF, EIF3I, ADK, SDHB, SF3A2, LARS1, ME1, RER1, PREPL, NARS1, PRPF8, RPS16, KCNAB2, LAMTOR2, MTX1, PPP6R2, CKM, GPS1, TPM1, HMGB2, NCCRP1, ATP6V1C1, NOP56, RTN1, DNAJC13, NDUFB10, UBAP2L, RPS25, ACSS1, PPP2R5C, DRG2, SV2A, ABCB1, MYO1C, UGP2, PHB2, TALDO1, CFL2, ARL6, HK2, CHMP2B, NDRG1, PACSIN1, ALYREF, ATL1, MACF1, KRAS, RPTOR, HACL2, PPP2R1A, ATP1B2, PTPRZ1, CAB39L, CAVIN1, DCAF7, OTUD7B, HSPA2, ATIC, PDIA3, EIPR1, MYH14, ACOT11, ADAM23, RBM3, KCNA2, GCLC, AMT, NUTF2, SRSF7, ITGA6, RIMKLA, CAP2, PGRMC2, ACAD9, ARL6IP1, SBDS, SNRPA1, LPCAT2, AKT3, UBL3, SLC7A14, SLC6A5, OGA, PSMB5, LTA4H, NDUFV2, PTPA, HNRNPDL, GPD1, RPL15, TUBB4B, CCDC110, TBC1D10B, PIN1, PLD1, ARHGAP44, MTMR10, FKBP2, AK2, ACTN2, WBP2, PRDX1, CORO1C, RAB5A, TOMM22, CPM, CLTA, CLIP2, AACS, IDH1, SLC6A9, TF, FSD1L, ARMC1, GYS1, FHIT, PI4K2A, PPP2R1B, DUSP3, PRODH, LMNB1, ABHD6, DST, PLCB1, PDCD5, BCKDHA, TWF1, SCAMP5, RPL38, AQP1, RCAN2, VSNL1, RPL12, HSPA4L, ADCY9, GMDS, SDHA, PNPLA8, UBE4A, CHL1, PSMB3, LLGL1, VPS39, RPL9, TMEM14C, SNRPD2, PITPNM1, FIS1, PRPF31, HIP1R, NT5C2, RUVBL2, NDRG3, SEC14L2, CP, RPL19, APEH, MMUT, PPP1R9B, PSMB1, UFC1, HNRNPH1, AHNAK2, WDR20, DBNL, EHD4, BDH1, PCYOX1L, GALC, MMS19, SNX18, PFKL, NUDT3, SIK3, HNRNPU, ECHS1, MAPRE2, PXK, EHD2, VAMP7, ARL1, EIF4B, CFL1, SSR3, TANC2, ATP6V1G1, EIF3L, KIF1A, CTNND2, LGI2, GGPS1, NQO1, SLC6A17, SF3A1, ALAD, UROD, PCYOX1, ESD, PSME1, DCPS, PGP, BZW1, RPL28, EIF4A2, LGALSL, EMC1, ACP2, EPS15, POLDIP2, SRGAP3, RMND1, NECAP1, ENOPH1, AQP4, GIT2

Column: mmc8.xlsx-miRNA-protein-mRNA
Genes (875): RAB35, ATP6V1C1, RAB4A, CNRIP1, ADSS2, CBX3, KIFAP3, AP3M1, SNRNP70, RDH14, AKR1A1, ACTC1, HIBADH, TPP2, FASN, MPP2, LDHA, NDUFAB1, PPP2R2A, SNX27, MTHFD1, ACADVL, MYH9, STX1B, VCL, BCAS1, AP1G1, ABI1, LMNA, BIN1, YWHAH, IDH3A, CDC37, MARK1, VDAC1, AK3, CLTC, PPP1CC, YWHAE, TBCB, ERMN, CRMP1, RAB8A, AFG3L2, PPP1CA, AMPD2, CFL2, MAP2K1, PSMA4, GOLT1B, CALB2, ATP1A2, DENR, UAP1, GART, NFS1, UCHL1, DNAJB11, NDUFV1, ACTR1A, CDS2, SRP68, ARPC1B, AHCYL2, SEPTIN11, MAPK1, SIK3, PDP1, FKBP4, EML2, SLC25A1, RPL8, RPL12, RUVBL1, TUBB3, PDIA3, CAMK1D, PFKP, VAMP2, DNAJC6, RTN3, RHEB, CAPN1, STK39, PUF60, GLUL, TXNL1, AKR1B1, WDFY3, NFASC, SDHB, KCNA2, MSN, LRRC8A, SPTBN1, GNPDA2, PRPF19, HNRNPM, CSE1L, SERPINB12, PSIP1, TSG101, GOT2, GPS1, IDH2, PAFAH1B2, ALDOC, RPN1, DIP2C, SIRT2, ABHD12, PRKRA, ALCAM, ABHD6, PGRMC2, API5, EZR, GPI, ACTR10, PTBP1, STT3A, TMED9, EIF4A2, BTF3, THRAP3, IMPACT, MTOR, TCP1, DYNC1LI2, ESYT1, DYNC1I1, HP1BP3, SNAP25, DYNLL2, ALDOA, STOML2, ABCB9, PRTFDC1, LLGL1, MYO1D, TAGLN, RABL6, GBE1, PPA1, FBXO2, DBNL, VAC14, PPP3CA, TUBB4B, PSMD3, GMDS, TMT1A, ACOX1, PDXP, TUFM, STX1A, DHX15, ESD, DNM1L, PURB, COPS4, SEC22B, DCTN2, FNTB, ATP1A1, ANXA7, MAP1B, GNB2, DLG1, FLNB, SEC13, LRP1, TOM1L2, ATP6V0D2, ITGA6, LGI2, TPPP, OCIAD1, ADD1, SRI, CALR, PPP2CA, MBP, HNRNPF, CCT7, PPP1R7, MTCH2, MPC2, LAP3, HACD3, CNN3, ATP6V1H, MARCKS, LYPLA2, EIF3B, RAB31, ROGDI, SLC27A1, TNR, STAT3, CCT2, ACO1, DNM2, FGG, ILK, PCCA, PMM2, YWHAB, AQP4, DAD1, DBT, SND1, ARL3, ELAVL1, SNCB, SNRNP200, BDH1, WDR47, RRAS2, LANCL1, PFN2, RNF14, TPPP3, CAND1, ACTN1, PSMD1, GLO1, ANXA5, TMOD2, CLIP2, SAMM50, GATM, MYH10, CC2D1B, RPS11, PIR, HSPD1, HNRNPA3, NDRG4, GSR, MOG, CACYBP, CYB5R3, HNRNPA2B1, TMED2, GAPDH, STIP1, ENO2, RAD23B, NDRG2, MTCH1, RAB3A, PDHB, FNTA, UBLCP1, SLC44A1, ARHGAP35, UBE2M, VPS29, OAT, CYB5R1, FARSB, MFF, PPP5C, STRAP, CYC1, NCAM2, CTTN, FN1, EXOC2, GMPR, NEFH, NAMPT, VSNL1, SHMT2, IDH3G, DNAJA1, TMX2, ERP44, TPM1, SPTBN4, PLCXD3, SKP1, AP2M1, GYS1, ABCD3, PPP6C, PRPSAP1, FHL1, PHB1, MAP2, TMEM33, ALDH9A1, SEPTIN2, PRKAR2A, CCT6A, OTUD7B, SRGAP3, LRRC47, AGL, RAB9B, PFKL, ACO2, AP2B1, CARHSP1, ACTN4, FLOT2, GDI1, NEDD4, GSK3A, ARL8B, PSMA1, CSRP1, SEPTIN9, PIN1, RNPEP, ADH5, VIM, ANP32E, ADAM10, ADD3, PGM1, LGI3, CUL1, STK26, COPZ1, CAMK2B, USP5, CCT4, VTA1, ADD2, SH3BGRL2, SH3GL1, TF, SFXN3, ROCK2, RTN1, IST1, PCYT2, HSPA9, LSS, EIF4H, VPS53, NUDCD3, NQO1, DIRAS1, SEMA7A, HSPA5, ARPC3, CNP, RDX, PRPH, HNRNPH1, KPNA4, BZW1, RTN4, RAB4B, SNRPD2, MTMR9, ACSL3, TPM3, RAC1, VAMP3, RTCB, ABR, ITPR2, PDCD6, TUBB2B, COPB2, DCLK2, SNX3, FSCN1, TCP11L1, RPL9, GDI2, APLP2, PDIA6, GNAZ, ACAA2, NCAM1, SRM, G6PD, HDLBP, HAPLN4, UBXN4, EEF2, GPM6A, TLN1, SRSF7, RPL15, DYNC1H1, TPI1, SLC25A20, P4HB, PEBP1, ARFGEF2, PRELP, AP3D1, CRK, GSTA3, TMEM65, EXOC4, VCP, SNAP91, VAPA, GDA, GRB2, CTPS1, SCFD1, USP15, AP1B1, RHOT1, FARP1, SRSF1, VPS26A, CCT3, AP3B2, PSMA3, DNAJA2, EXOC5, NPM1, DLST, TSN, CLPTM1, COPG2, DDB1, CASK, TARDBP, MVK, MPZ, IQGAP1, PRKAR2B, CP, PAICS, SEPTIN5, ACTR1B, VPS35, CRAT, PACSIN2, SUCLA2, EIF4G2, NAPA, TRAPPC11, EIF3I, OSBPL8, CAPN2, CDK18, CAPN5, DDX1, PLCB1, MYO18A, PYGB, USP14, SF3B1, VPS28, SULT4A1, RPS16, LMNB1, BLMH, RAB1A, LCP1, STRN, SERBP1, ANXA6, EPB41L3, DLAT, ATL2, JUP, VDAC3, MAP4K4, PSMA6, CAMK2D, NNT, RAP2C, HCFC1, PIP4K2A, RPS3, ERP29, ITPA, DDAH1, PC, S100A16, NDUFA12, NAE1, NDUFS1, ITIH3, UGP2, ADSL, ANK3, GNAO1, CMPK1, UGT8, MAG, PRDX2, NDRG1, ACADL, DYNLL1, CUL5, SPTAN1, SSR1, HDAC1, EIF4A3, PSMD2, COPS7A, PADI2, SLC2A1, TXNDC5, HYOU1, RAP1GAP, TAGLN3, AUH, ATXN10, PITPNB, GJA1, ATP6V1G2, DPP3, DLD, ALDH2, G3BP1, EIF5, CDK5, HSPH1, COPS5, PTPRA, H1-0, PSMB2, PAK1, CAPZA2, NEFL, SYT2, PRKCA, KPNB1, PRMT5, STXBP3, TRIM28, LASP1, ALDH6A1, NDRG3, PRDX1, OXR1, AP2S1, AGPAT4, ERLIN2, SPAG9, PSMA5, ARPC5L, TKT, CPM, FIS1, DDX17, SEPTIN8, SH3GLB1, NUDC, PSMC1, MYH11, PDCD10, EEF1A2, SURF4, PTGES3, EIF5A2, ACSS2, EXOC3, PEX5L, PSME1, PDK3, RHOG, MAP1A, RAB21, HSPA4, SYN1, CTSD, GNA13, ALDH1B1, ACP1, CNTN2, SPTBN2, PHB2, NONO, PSMD13, SEC14L2, ENPP6, ENO1, VCAN, MBLAC2, GABARAPL2, DCTN1, MDH1, NAA50, ESYT2, PPP2R1A, TMED10, ME1, UBA6, ME3, SPTB, CTBP1, MACF1, CLASP2, FAF2, ANXA1, PREP, AKT3, SBDS, TRIM3, PSAT1, TWF1, DLG2, SUCLG2, ATP6V1D, ACLY, VAT1, SACM1L, COMT, PA2G4, MTMR2, GPD1, HADHA, ACTG1, ARPC4, ETF1, HPRT1, PARK7, SLC9A1, ATP1B1, DNAJC11, MYEF2, VPS26B, GSPT1, EIF4A1, GNB4, COPS8, PYGM, PSMD8, SUCLG1, ADK, ATP1B2, RAB18, NRBP1, PHYHIPL, STMN1, NIT2, VDAC2, EIF2S2, GFAP, PGD, GNL1, MLEC, YWHAZ, PDIA4, PPIB, MAPRE2, CNTNAP1, PREPL, EIF2S1, GLTP, STK24, AHCYL1, EHD1, SH3GL2, CAT, OPA1, SEC24C, MOBP, MDH2, FTH1, NIPSNAP1, ALDH5A1, ARCN1, NCDN, PLP1, EIF3D, GOT1, PPP1CB, COL4A1, MYO1E, HGS, YWHAQ, DMD, NUTF2, TALDO1, CARS1, LONP1, CAB39L, TPM4, GSK3B, NCKAP1, ACAT2, AK2, HSPA12A, ARPC1A, RSU1, GNAQ, CFL1, DLG4, DTD1, TUBB6, FKBP1A, VPS4B, PPP2R5E, HNRNPL, PITPNM1, AHCY, MAPRE1, KPNA3, LETM1, ISOC1, RPS6KA3, ERMP1, HAPLN2, GLS, GCLC, PI4K2A, DNAJA3, NEFM, PSMD5, DPYSL4, LGALS1, CAPZA1, OXSR1, RTCA, NSF, SAR1B, EHD3, RANBP1, PPME1, DNM3, WDR37, MAPRE3, CTNND1, CCT5, NEDD8, GLRX3, SLC25A22, VPS45, SAR1A, ABCE1, KIF5C, AMT, CKM, GNAI2, SNX2, DDOST, MPI, PFKM, ACTB, STRN3, TRIM2, MYO5A, TWF2, MCU, PLCG1, RPS15, SNX1, REEP1, ATP2A2, SRCIN1, OSBP, RRAS, EPB41L1, STAT1, ITGB1, CCDC47, RBM14, PCYOX1L, DDX6, ATP6V0D1, FUS, CUL2, ATP2B2, DNM1, GPHN, MTPN, GIT1, PSMD14, LRRC59, IDE, STXBP1, NME1, RAB6A, TJP1, EHD4, COPS2, KARS1, OLA1, UBE4A, DDX39B, ALDH1A1, IDH3B, MAOB, ME2, TIMM44, NUDT3, GSN, PSMC6, HNRNPAB, CKB, RAB7A, AHSA1, MYH14, SLC6A5, BPGM, HPCA, OGT, IPO7, MTHFD1L, DNAJB2, GLOD4, PTPN11, DPYSL5, INA, SYN2, ARPC2, CCT8, SNTA1, ACADS, SNCG, NAP1L1, GANAB, ATIC, HSPA4L, UQCRC1, HNRNPD, ATAD3A, ENO3, EEF1G, DYNC1I2, COPS3, SNX4, EIF3A, PITPNA, ACOT7, SPCS2, PRPF8, FLNC, CAPZB, DDX5, PSMD7, CTNNA1, RPS29, COPS6, PEA15, DSTN, WDR1, STIM1, SLC1A2, FARSA, MCTS1, PAFAH1B1, NSFL1C, ATP6V1A, ADAM23, ADH7, KHDRBS1, HSD17B4, CAB39, DPYSL2, POR, HNRNPU, CYFIP2, RAP1A, STXBP6, PLS3, PTGR2, ARF6, SEC31A, AGPAT3, AHNAK, FXR1, GDAP1, ARF4, OTUB1, USO1, QDPR, ATAD1, SEPTIN3
